Paper: PMC5300118
Gene lists read by software from the paper's tables and supplementary files (Rummagene). Names were converted to human gene symbols, whatever the organism studied; row order is not kept.

Column: pone.0171628.s005.docx-0-Synonyms
Caption: were found to be associated with 214 and 178 therapeutic TPs, respectively (S4 and **S5**)  Target proteins of GXBD herbal medicines.(DOCX)  Click here for additional data file
Genes (172): ABAT, ABCC1, ACACA, ACHE, ADA, ADH1A, ADH1B, ADH1C, ADORA2A, ADRA1A, ADRA1B, ADRA1D, ADRA2A, ADRA2B, ADRA2C, ADRB1, ADRB2, AKR1B1, ALDH1A1, ALDH2, ALDH5A1, ALOX5, AMD1, AMY2A, AR, ARG1, ARG2, ATP6V1A, BCAT2, BCHE, BCL2, BTK, CA2, CAT, CCL2, CD80, CD86, CDC25B, CDK1, CDK2, CELA1, CHEK1, CHRM1, CHRM2, CHRM3, CHRM4, CHRM5, CHRNA2, CHRNA7, COL1A1, CTNNB1, CTSD, CYP1A2, CYP3A4, DHODH, DPP4, DRD1, EGF, EGFR, ENPEP, ESR1, ESR2, F10, F2, F3, F7, FASN, GABRA1, GABRA2, GABRA3, GABRA5, GALE, GJA1, GLDC, GLRA1, GOT1, GRIA1, GRIN1, GRIN2A, GRIN2B, GSK3B, GSR, GSTP1, HNF4A, HSP90AA1, HTR2A, HTR2C, HTR3A, IFNG, IKBKB, IL1B, IL6, INSR, JAK2, JUN, KCNA4, KYNU, LDLR, LPL, LTA4H, LTF, MAOA, MAOB, MAPK1, MAPK14, MAPK3, MGAM, MMP1, MMP12, MMP2, MMP3, MMP8, MPO, NOS1, NOS2, NOS3, NQO1, NR3C1, NR3C2, NTRK2, OAT, ODC1, OPRD1, OPRM1, PDE3A, PGR, PIK3CG, PKLR, PLA2G1B, PLAT, PLAU, PLG, PNP, PON1, POR, PPARG, PRKACA, PRKDC, PTGER3, PTGS1, PTGS2, PTPN1, PYGM, REN, RHO, RRM1, RXRA, RXRB, RXRG, SCN5A, SELE, SELP, SHMT2, SLC6A1, SLC6A2, SLC6A3, SLC6A4, SLC6A5, SLC6A9, SLC7A1, SOD1, SRC, SULT1E1, THBD, TNF, TOP2A, TP53, TRPV1, TXNRD1, VCAM1, VEGFA, XDH

Column: pone.0171628.s006.docx-0-Target_proteins
Caption: Fig 1A, the TP networks of XZD, GXBD, and drugs used for treating CAD (**S6 Table**)  Target proteins of anti-CAD drugs.(DOCX)  Click here for additional data file
Genes (238): ABCA1, ACE, ACE2, ACHE, ACSL3, ACSL4, ADA, ADORA1, ADORA2A, ADORA2B, ADRA1A, ADRA1B, ADRA1D, ADRA2A, ADRA2B, ADRA2C, ADRB1, ADRB2, ADRB3, AGTR1, AGTR2, AHR, ANPEP, ANXA2, AOC1, APOB, AR, ASIC1, ASIC2, ATP1A1, AVPR1A, AVPR2, C1QA, C1QB, C1QC, C1R, C1S, CA1, CA12, CA13, CA14, CA2, CA3, CA4, CA5A, CA5B, CA6, CA7, CA8, CA9, CACNA1A, CACNA1B, CACNA1C, CACNA1D, CACNA1F, CACNA1G, CACNA1H, CACNA1I, CACNA1S, CACNA2D1, CACNA2D2, CACNA2D3, CACNB1, CACNB2, CACNB3, CACNB4, CACNG1, CALM1, CALR, CANX, CES1, CFTR, CHAT, CHRM1, CHRM2, CHRM3, CHRM4, CHRM5, CHRNA10, CHRNA2, CHRNA3, CHRNA4, CHRNA5, CHRNA6, CHRNA7, CHRNA9, CHRNB2, CHRNB3, CHRNB4, CLEC3B, CPT1A, CPT2, CRYZ, CTRB1, CXCL12, CYP11B2, CYP19A1, DPP4, ELANE, F10, F2, F2R, F3, F5, F7, FADS1, FCGR1A, FCGR2A, FCGR2B, FCGR2C, FCGR3A, FCGR3B, FFAR1, FGA, FOS, FXYD2, GGCX, GJA1, GUCY1A2, HCAR2, HCAR3, HDAC2, HIF1A, HMGCR, HPN, HRH1, HTR1A, HTR1B, ITGA2B, ITGA4, ITGAL, ITGB2, ITGB3, JUN, KCNA1, KCNA10, KCNA3, KCNA7, KCNC2, KCNE1, KCNH2, KCNH4, KCNJ11, KCNJ6, KCNMA1, KCNQ1, KLK1, KRT8, LRP1, LRP2, LTA4H, MMP2, MMP9, MTTP, MYC, NDUFC2, NFKB1, NID1, NNMT, NOS2, NPC1L1, NPPB, NPR1, NPR2, NPR3, NQO1, NR3C1, NR3C2, P2RY12, PDE10A, PDE1A, PDE3A, PDE4A, PDE4B, PDE5A, PDXK, PGR, PLAT, PLAU, PLAUR, PLG, PPARA, PPARD, PPARG, PROC, PRSS1, PTGIR, PTGIS, PTGS1, PTGS2, QPRT, REN, SCN1A, SCN5A, SCN9A, SCNN1A, SCNN1B, SCNN1D, SCNN1G, SELE, SELP, SERPINA5, SERPINB2, SERPINC1, SERPIND1, SERPINE1, SHBG, SLC12A1, SLC12A2, SLC12A3, SLC12A4, SLC12A5, SLC18A2, SLC29A1, SLC6A2, SLC6A4, SLC8A1, SLC9A1, SMPD1, SOAT1, SRD5A1, SRD5A2, SRD5A3, ST14, TBXA2R, TBXAS1, TF, TFPI, THRA, THRB, TNNC1, TNNC2, TPO, TRPV1, VCAM1, VEGFA, VKORC1, VTN

Column: pone.0171628.s004.docx-0-Synonyms
Caption: in GXBD were found to be associated with 214 and 178 therapeutic TPs, respectively (**S4**)  Target proteins of XZD herbal medicines.(DOCX)  Click here for additional data file
Genes (209): ABAT, ABCB1, ABCC1, ACACA, ACHE, ADA, ADH1A, ADH1B, ADH1C, ADH7, ADORA2A, ADRA1A, ADRA1B, ADRA1D, ADRA2A, ADRA2B, ADRA2C, ADRB1, ADRB2, AGTR1, AKR1B1, AKR1C3, ALDH2, ALDH3A1, ALDH5A1, ALOX5, AMY2A, APP, AR, ARG1, BACE1, BCAT2, BCHE, BCL2, BTK, CA1, CA2, CA4, CACNA1H, CAT, CCL2, CD80, CD86, CDC25B, CDK1, CDK2, CDK4, CDK6, CELA1, CHEK1, CHRM1, CHRM2, CHRM3, CHRM4, CHRM5, CHRNA2, CHRNA7, CMA1, COL1A1, CTNNB1, CTSB, CTSD, CTSG, CYP1A2, CYP2A6, CYP2B6, CYP3A4, DHODH, DPP4, DRD1, DRD2, EGF, EGFR, ENPEP, ESR1, ESR2, F10, F2, F3, F7, FASN, FGF2, GABRA1, GABRA2, GABRA3, GABRA5, GJA1, GLA, GLRA1, GOT1, GRIA1, GRIN2A, GSK3B, GSR, GSTA1, GSTP1, HNF4A, HSP90AA1, HTR2A, HTR2C, HTR3A, IFNB1, IFNG, IL1B, IL6, INSR, ITGB2, JAK2, JAK3, JUN, KCNA4, KDR, KYNU, LCT, LDLR, LPL, LTA4H, LTF, MAOA, MAOB, MAPK1, MAPK10, MAPK14, MAPK3, MAPK8, MAPK9, MET, MGAM, MMP1, MMP10, MMP12, MMP2, MMP3, MMP8, MPO, MS4A2, NOS1, NOS2, NOS3, NQO1, NQO2, NR3C1, NR3C2, NTRK2, OAT, ODC1, OPRD1, OPRK1, OPRM1, PDE3A, PDE5A, PGR, PIK3CG, PKLR, PLA2G1B, PLA2G4A, PLAT, PLAU, PLG, PLK1, PNP, PON1, POR, PPARD, PPARG, PRKACA, PRKDC, PROC, PTGER3, PTGIS, PTGS1, PTGS2, PTPN1, PYGM, RARB, REN, RHO, RRM1, RXRA, RXRB, RXRG, SCN3A, SCN5A, SELE, SELP, SHMT2, SLC6A1, SLC6A2, SLC6A3, SLC6A4, SLC7A1, SOD1, SRC, SULT1E1, TACR1, TBXA2R, TBXAS1, TH, THBD, TNF, TOP2A, TP53, TPO, TRPV1, TRPV3, TXNRD1, VCAM1, VEGFA, XDH

Column: pone.0171628.s007.docx-0-Proteins
Caption: the complex master network shown in Fig 1B, the common XZD and GXBD TPs (**S7 Table**)  Common proteins of XZD and GXBD.(DOCX)  Click here for additional data file
Genes (82): ABAT, ABCC1, ACACA, ACHE, ADRA1A, ADRA1B, ADRA1D, ADRA2A, ADRA2B, ADRA2C, ADRB1, ADRB2, AKR1B1, ALDH2, ALDH5A1, ALOX5, AR, BCAT2, BCL2, CA2, CHRM1, CHRM2, CHRM3, CHRM4, CHRM5, CHRNA2, DRD1, EGFR, ESR1, ESR2, F10, F2, F7, GABRA1, GABRA2, GABRA3, GABRA5, GLRA1, GOT1, GRIA1, GRIN2A, GSR, HTR2A, HTR2C, HTR3A, INSR, KCNA4, KYNU, LDLR, LPL, MGAM, MMP2, NOS1, NOS2, NOS3, NR3C1, NR3C2, OAT, ODC1, OPRD1, OPRM1, PDE3A, PGR, PLG, PNP, PPARG, PRKDC, PTGS1, PTGS2, PTPN1, REN, RXRA, RXRG, SCN5A, SHMT2, SLC6A1, SLC6A2, SLC6A3, SLC6A4, SLC7A1, TNF, TOP2A

Column: pone.0171628.s007.docx-0-Proteins_1
Caption: the complex master network shown in Fig 1B, the common XZD and GXBD TPs (**S7 Table**)  Common proteins of XZD and GXBD.(DOCX)  Click here for additional data file
Genes (79): ADA, ADH1A, ADH1B, ADH1C, ADORA2A, AMY2A, ARG1, BCHE, BTK, CAT, CCL2, CD80, CD86, CDC25B, CDK1, CDK2, CELA1, CHEK1, CHRNA7, COL1A1, CTNNB1, CTSD, CYP1A2, CYP3A4, DHODH, DPP4, EGF, ENPEP, F3, FASN, GJA1, GSK3B, GSTP1, HNF4A, HSP90AA1, IFNG, IL1B, IL6, JAK2, JUN, LTA4H, LTF, MAOA, MAOB, MAPK1, MAPK14, MAPK3, MMP1, MMP12, MMP3, MMP8, MPO, NQO1, NTRK2, PIK3CG, PKLR, PLA2G1B, PLAT, PLAU, PON1, POR, PRKACA, PTGER3, PYGM, RHO, RRM1, RXRB, SELE, SELP, SOD1, SRC, SULT1E1, THBD, TP53, TRPV1, TXNRD1, VCAM1, VEGFA, XDH
